Paper: PMC7521232
Gene lists read by software from the paper's tables and supplementary files (Rummagene). Names were converted to human gene symbols, whatever the organism studied; row order is not kept.

Column: JCLA-34-e23424-s001.xlsx-Sheet1-Genes
Caption: detected and quantified on average in this study. These proteins are listed in Table **S1**  Table S1  Click here for additional data file
Genes (425): CA2, CDH13, CFHR1, IGF2, ITIH4, GGH, DDX1, NOTCH3, PSG11, PCYOX1, INHBC, C1QA, HSP90B1, HSP90AA1, SPARC, GP5, ADH1A, PRDX1, OAF, TXNL1, HGFAC, FTO, CPN2, TMEM198, THBS4, ROR1, ALCAM, FCN2, SAA2, TRABD, RCN1, CLU, APOM, C7, IRF2BPL, VCAM1, C6, LAMA5, C1QC, PROCR, AZGP1, CD163, HBB, SOD3, KRT1, ICAM2, IGFBP1, CENPE, CST3, HBA1, LCAT, PAPPA, NYNRIN, SERPINA11, RELN, SAA1, CPN1, RNASE1, SPCS3, ADAM12, TPM4, AOC3, CETP, FLNA, FETUB, PEPD, LTF, GFPT1, TF, LRP1, APOC4, CCL14, NPEPPS, PF4, IGFBP3, DNMT1, PROC, COL18A1, C5, APOC3, PROS1, S100A9, PCSK9, HP, CFL1, PSG9, GHR, JCHAIN, IGFBP2, ICOSLG, MMP9, CFP, MCU, MMRN1, PLXDC2, TIMP2, COLEC11, CFD, LCP1, PRG2, HPS6, NF2, CCT3, PPBP, SERPINC1, ACTB, CNTN1, PZP, C1R, FGB, IDE, FCGR3B, VPS13A, CLEC3B, PAPOLA, ORM2, TRA2A, AHSG, PROZ, TSPAN14, PON3, GXYLT1, ISM2, KLKB1, PSG2, LGALS3BP, TTR, VCL, NID1, NELFA, BOD1L1, PLTP, YWHAQ, HSPA5, POSTN, BTD, PTPRJ, VASP, C3, HPX, ALDOB, STRADB, DBH, IL6ST, SMCHD1, PDLIM1, KRT9, APOA4, PCOLCE, LDHB, PTPN23, TNXB, LAMP2, CD44, F10, MEGF8, CHL1, PVR, CCT6A, C1S, PLG, PRSS1, MST1, GSN, SRGN, ZYX, GP1BA, APOB, FN1, COL6A1, ANGPTL3, APOA2, TIE1, PPIA, CFHR3, RABGEF1, LNPEP, CPQ, APOA1, MBL2, PDE4DIP, DNAJC10, ITIH2, FGA, MINPP1, IPO4, CD5L, B2M, C8B, F9, AMBP, KNG1, RNF40, NCAPD2, SELENOP, BCHE, FUCA1, SERPINF2, PRTN3, DBR1, APOA5, MYCBP, ARPC5, PFN1, IGFALS, C4A, GPLD1, PGLYRP2, HBD, ROBO4, LMAN2, SAA4, MPO, CDH5, ALB, C8A, IGFBP6, ANPEP, KBTBD11, STXBP5, SEMA4B, PTPRG, IL1RAP, SERPINA7, COL6A3, SERPINA3, TFAP2E, CEMIP2, APOE, PON1, HPR, RNASE4, PRSS3, ABRACL, HRG, CRISP3, STK4, A1BG, EFEMP1, COMP, MTHFS, ADAMTS13, F12, LYZ, GPX3, VTN, ERN1, APOC2, IGLL1, CLYBL, ANKRD17, PRDX6, PIGR, SERPINF1, MNDA, PLEKHA6, C1RL, CD99, F5, SERPINA1, FERMT2, RARRES2, ANG, C2, SERPINA6, SSC5D, IGFBP5, ALOX12, LRG1, APCS, HABP2, MTCL1, SERPINA10, PEAK3, SERPIND1, TGFBI, PF4V1, HBG1, GC, TTC36, C9, OSMR, ELP3, VASN, TREML1, SUCLG2, CPB2, GNAI2, STIP1, LYVE1, CTSG, PDCD6IP, CUL1, ENPP2, GNPTG, MAN1A1, IGLL5, MASP2, HSPG2, TGM3, MMP2, QSOX1, NRP1, ATAD2, AGT, CADM1, F13B, SERPING1, A2M, PAEP, PRG4, CNDP1, VNN1, THBS1, PGLYRP1, ECM1, YLPM1, TTN, TFRC, RNH1, CA1, FCGR3A, CAMP, LTBP1, CSF1R, ASPSCR1, PSG3, HDLBP, SPARCL1, CFHR5, C1QB, CFHR2, MAN2A1, FUCA2, PI16, CTSD, APMAP, ITGA1, SHBG, CFB, C1orf56, CTBS, LUM, RBP4, CLPX, NAGLU, C4B, CD14, ADAMTSL4, TLN1, CCT5, C8G, ITIH1, F7, ATP8B4, KRT10, CP, CRP, TAGLN2, COLEC10, BNC2, HERC6, LBP, FGG, AFM, ATRN, DSG2, FCN3, F13A1, PSG1, PRDX2, SYMPK, APOF, CRTAC1, APOC1, IGFBP4, GAPDH, MMRN2, SPP2, CTSB, EEA1, TIMP1, VILL, C4BPB, MCAM, SPTBN1, CFHR4, MASP1, GNS, MSN, LPA, SELL, ORM1, APOD, GLIPR2, PGD, ACTC1, CFI, ITIH3, C4BPA, APOH, NUCB1, HNRNPA1, APOL1, MCM7, HEXB, CD93, WFDC3, NUP188, CAT, F2, F11, FCGBP, CACNA2D1, ALDOA, VWF, ICAM1, FGFBP2, FBLN1, CFH, ADIPOQ, PTGDS, LCN2, LRBA, SERPINA4
